Source: Rummagene, which extracts columns of genes from supplementary tables. Genes are given as human symbols even where the study used another organism, and not in the table's order.

Genes (5): AR CYP19A1 ESR1 GNRHR NR3C2
Column: 13293_2024_Article_637.nxml-Table_1-Organism

Genes (6): AR CYP19A1 ESR1 ESR2 GNRH1 GNRHR
Column: 13293_2024_637_MOESM1_ESM.pdf-9-Protein

Paper: PMC11301978
